Source: Rummagene, which extracts columns of genes from supplementary tables. Genes are given as human symbols even where the study used another organism, and not in the table's order.

Genes (2100): NUP93, AP1M2, MSH3, DDX46, WASF2, INTS2, CPSF3, XPO1, RAD50, H2BC3, CAMK2A, NCAPH2, HMGB2, WDR83, AP3S2, SOS1, BUD31, POLE3, ELOB, GTF2H4, MRPL33, UBE2N, ARHGEF6, YWHAG, STT3B, BRD8, CENPM, HNRNPF, CHRDL2, RPL18A, TAF1C, MGA, CDK9, EHMT2, GUCY1B1, GP1BB, CD63, POLD2, SPEN, SNRPF, COPS6, PSMB5, VPS26A, RING1, TUBB1, EPC2, EIF3D, NONO, GTF2A2, DNAJC14, POLB, PPP1R10, PRKRIP1, JAK1, AKT1, CASC3, RPA2, SMC2, TUBA4A, LSM2, ITGA9, TUBG2, PRKDC, DAG1, SMC1A, BMI1, CREB1, NCOA6, SPAG9, ARPC1B, FAU, SIN3B, BLOC1S6, PTPN11, GTF2H2, OPA1, TLE1, COPS5, TAB2, EIF3F, RPS27A, GLB1, SLC3A2, CWC22, NFKB2, CDT1, HSPA4, FADD, RPL32, CSTF1, CRK, AZI2, ARID1B, TRRAP, USP39, TCF7L2, CBX4, CTR9, DGCR8, MRPS7, PSMB4, HNRNPH1, SNRNP200, SPTLC3, POT1, H2BC14, PALS1, DIS3, CCNT2, H2AX, ITGB5, EP300, MRPS31, BCL10, SCAMP3, PRMT5, GJB6, MRPL51, TARBP2, CUL3, ARHGEF7, CHD8, IGFBP3, DIXDC1, PSMG3, PFDN5, CDC40, ANXA6, GPS2, RPL10A, RSL1D1, BCL3, BLOC1S2, PKD1, XPA, INTS7, GADD45B, ATP5F1B, MAP3K3, MYBBP1A, RPS4X, CLNS1A, EWSR1, SMNDC1, MRPL34, CPSF2, PRPF8, PARD6A, MSH2, RPL13, SNW1, CDKN1B, PRPF31, DDB2, BRIX1, RBL2, RPS29, MTOR, U2AF2, RPS27, SSB, EPHA2, USP10, CCND2, ADRB1, DHX35, PTCH1, EGFR, ARMC8, FKBP5, HNRNPU, NCBP1, DPM3, PPIL2, STX7, SUCLG1, EIF3A, RELA, WAS, AMOTL2, SPOP, EIF3H, MRPL52, EIF3L, ZC3H13, ADAM8, TXNL4A, PIK3C2A, CSNK2B, CSTF2, VASP, FOSB, UPF3A, DDX1, PRKACG, MRPL35, RPL4, PRDX1, ASB7, MAPK1, CCNH, ACTB, DMAP1, TAF5, MYBL2, CENPA, GATAD2A, KCNQ1, PINK1, DNMT1, ENTPD1, PPP2R1A, CIRBP, CALM1, HSP90AB1, VPS11, H3C1, SRSF2, ASCC2, MDC1, MRPS21, LAMA5, TOPBP1, MED29, APBA1, TUBG1, RPL23, U2SURP, PABPC1, SEC61B, BCOR, GCN1, VTI1B, POLA2, RXRA, PAXIP1, CDC20, RPS5, ADGRG1, BRPF1, GEMIN5, NUMB, MRPS15, LATS1, INTS11, CPSF1, KAT8, NUP43, CCNB2, MRPS18C, MICAL1, AP1G1, RBM28, KTN1, HDAC2, DARS1, TBL1X, TIMM10, MCM3, RPS6, CRY2, FANCC, FBXO11, LUC7L2, PHF21A, SHCBP1, LRRK2, ILF2, MRPS5, PCLAF, MED13, BUB3, ITGA7, BRMS1, PSMG4, TJP1, BIRC5, PIK3CA, CHMP1B, DAXX, RAD52, CD53, PRKN, COPS7B, RBM22, RPL23A, MRPL54, UBE2V2, TLE3, MXI1, FKBP8, KAT5, BFAR, VDR, TOE1, MRPL32, H2BC26, DTNBP1, CSNK2A1, ERCC4, INO80D, CBLB, FOS, STAT1, RPS10, SKI, ERCC2, PPIL3, TCOF1, MRPL17, RPS2, FBH1, P2RY2, PACS1, KEAP1, CBX5, EXOSC5, SMC3, NFRKB, SMARCA1, LEMD3, CWC27, MRPL20, UBA52, CFTR, GTF2B, SUZ12, HMG20B, POU2AF1, MRPL19, PARN, SENP3, SEH1L, CLPX, BLOC1S3, MAP2K2, EPN1, ERBB2, SPI1, RPS23, MEAF6, UPF2, INTS3, ATXN7, XRN1, TRADD, LEO1, LIN7A, CD19, NEDD8, WDR77, RPL28, MPRIP, TLE6, BRF1, ZFYVE9, NOTCH1, GNB1, GPSM2, RYBP, ASAP1, CDK7, LMO2, THBS2, ITGA5, LYAR, LMNB1, COPS8, PPIL1, BAZ1A, RB1, RNF40, RFC2, USP1, MRPL48, TOP1, SEPTIN11, LUC7L3, TRPC1, COL6A3, TAF12, MSL3, CCNE1, CHAF1A, GSPT1, USP9X, NCAPD3, EIF4A3, RPL36, RAB11A, RMND5A, MCM5, MRPL40, ASB6, RPL13A, CHMP4A, MEN1, PRKAR2B, EDC4, HNRNPK, GTF2I, HDAC3, ACTN1, SCRIB, STT3A, PARVB, SMG1, ELMO1, CENPC, SP1, MED6, RPL30, AMFR, VPS39, ARPC5, H4C1, PPME1, AP1B1, MRPL47, CCNY, RPL19, LCK, DDX42, CAP1, PSMG2, TADA3, ELP2, CHEK1, ST13, MOV10, SETD1B, NCOA2, LARS1, PRMT1, VAMP3, PTF1A, HDAC4, DERL2, SMAD9, TGM2, RPL26, CBX3, PPIH, CAPZB, SNRPC, PSMD1, CTTN, HPS6, MRPL43, PLAUR, MED13L, TNIP2, CAPRIN1, TOMM20, ANAPC4, KGD4, PATJ, EGLN1, MAP3K8, MRPS2, MNAT1, TNFRSF1A, NUMA1, TMEM50A, TADA1, CASP9, PFDN1, TUBA1C, FOXO1, PPP4C, FARP2, PRUNE1, HNRNPA1, NDUFS7, DLL4, ZRANB2, CRY1, ZNF217, DPM1, PSMD9, VPS72, SFI1, GUCY1A1, H1-3, RPP40, PLPPR3, CRNKL1, GLG1, CTDP1, SUCLA2, PDCD4, MRPS14, SAP30, PARD6B, MARK2, REL, ALYREF, SCYL1, RPS24, CDC42, PLXNA1, TEX10, EIF3I, CDC16, TARDBP, LLGL1, SNX4, MAD2L1, AP1S2, SOX2, ARNT, NUP98, CCAR1, RABEP2, MRPL55, PLXNA4, MED7, THRB, MED15, RPL7, RPS3A, PDIA3, CABIN1, CAPZA1, PSMA2, DHX8, GTF2E1, EIF3E, SPC25, RPS9, SNRNP27, MDM2, ZRSR2, USP2, IGF2BP1, MPP4, LSM4, RPSA, AKAP12, OXSR1, RPL41, PHF20, ITGB8, TRIM23, VEGFC, MAGOH, TADA2A, CCNT1, TBKBP1, EEA1, CHAD, ARRB2, POLR2J, MRGBP, TCF4, CENPH, ZC3HC1, HMGB1, BPTF, SCAMP1, FHL5, RALY, PSMD11, RFC5, DET1, RPL3, THOC6, RCOR3, EED, RPL12, REST, MAEA, NAP1L1, MRPL23, GSN, U2AF1, ILK, RPS20, WIPF1, PRPF19, LCOR, MBD1, INTS6, RAP1A, CHMP4B, SET, AR, TERF2IP, SUV39H1, RPS11, HIRA, MYL12A, IGF2BP3, KIF4A, LIN37, CTNNA1, KDM2B, CD47, NME1, PSMD12, RSF1, DPY30, JUP, RNPC3, RPL35A, VPS16, BUB1B, FYN, CENPO, CUL5, PELP1, MRPL3, MTIF2, VAMP2, ETF1, CHTF18, DEK, AHNAK, CKAP5, ITGA4, TOP3A, N4BP2, EGR1, MED28, IGF1, MRPL13, SLC7A5, ING4, NOSTRIN, SLU7, MRPL24, HNF4A, MAX, CDYL, ATP5PB, RPS15, PFN1, GTF3A, RNF7, TUFM, WDR82, RPL10, PAPOLA, ZEB1, TLE2, GPAA1, UBE2E1, CDC34, MED31, FEN1, TSEN54, EEF1A1, RPL27A, COPS7A, SCAF8, POLR1G, PLCB3, RPL21, XPO5, HEY2, MRPL14, TAF4B, RPL37A, MFAP1, NHERF1, TSG101, FAS, SPTLC1, SNRNP48, HNRNPUL1, FKBPL, KPNA3, GNL3, CUL4A, PSMD6, GSE1, COG7, ACTL6A, RPS12, MRPL1, HDAC6, RPL14, NBN, EAF2, CTBP1, E2F6, RPL8, PHC1, LYN, YBX3, THRAP3, ADAM9, SRSF4, CASK, MRPS16, STAP1, PARD3, DLL3, NUP85, INTS12, PLCB1, TAL1, MPHOSPH8, COG1, OS9, PTK2B, PSMD8, NFYC, PPIE, EIF4G2, SMARCE1, PLEKHM2, DDX39B, KMT2D, HSP90AA1, BRMS1L, TUBB, SEPTIN7, ASH2L, RAC1, GCA, HNRNPC, TOR1A, AP1S1, UBQLN2, NCAPD2, GUCY1A2, YWHAB, SF3B2, VEGFA, HNRNPR, SPC24, AP1G2, ASB1, CDK12, ING5, AKAP1, FHL3, H3-3A, RPL15, ATP5MC1, SNRNP40, PSMD2, SNUPN, GEMIN6, NUP160, SRSF3, PML, TRAF2, TAF9B, RPS16, GTF2H1, SKIL, SRPK1, HSPA8, STAM2, SNX2, RARS1, RPS28, PLXNA2, UPF3B, CDKN2A, SNRPB, YES1, BLOC1S1, FBL, SMURF2, PIGK, HIP1R, EGLN3, MAP2K4, MRPS9, GEMIN7, SYK, TBL1XR1, CKS1B, SNRPG, TCERG1, VAMP1, LIG1, ATP5MG, PRPF40A, VPS29, TRAP1, AURKA, HNRNPA2B1, TRAF3, MSH5, PAF1, FOXH1, TBL3, CDK19, SRRT, MS4A1, TAF15, SEC13, EP400, AP1S3, MACROH2A2, BSG, TNIP1, THOC3, KRAS, C1QBP, MCM2, POLD1, TGFBR2, CYCS, MRPL11, ZCRB1, E2F5, MRPS35, PLRG1, TRIR, ADAM12, RPL22, RPS7, POU2F2, POLR2L, GTF2H3, IK, EZH2, VHL, DICER1, MRPL38, LDB1, AP3M1, RREB1, CUL4B, RAB5A, COL18A1, TAF1A, CCDC85B, CASP8, MRPL4, POLD4, TP53, EIF4A1, MRPL41, ING1, PCNA, FGF2, RNF20, SCG2, RPL9, SNRPD3, ITGA2, KDM6A, MRPL2, EXOSC6, CTNNBL1, KAT6A, PPM1D, COIL, GJB3, BIRC2, SNRNP25, ASB2, PSMA3, NCOA1, DLG1, SEMA3A, ARID2, RPL7A, NFKBIE, MRPS22, IFI35, ERAP2, AP1AR, AURKB, GINS1, TGFBR1, IL6ST, SUDS3, ATP5PF, ESPL1, APH1A, RPN1, RPA1, MRPL44, FIP1L1, COPS4, PIGS, BEX2, PRKAR2A, SERPINA1, TFRC, CSNK2A2, MRPS18A, YY1, CENPB, TGFB1, DDX21, AP3B1, CHMP3, RPP14, SH3RF1, TUBB2B, PRPF3, RPA3, MMP14, ERCC1, IKBKB, CHEK2, DPF2, VDAC1, PPP1CC, TIAM1, FLT4, TUBGCP3, TAF9, SNF8, PLPP3, CKB, MED25, FHL1, PRP4K, SIRT1, NDUFAF1, PRPF6, TAF13, GADD45A, STX16, RPLP0, RBBP7, ERAP1, COPB2, SND1, ORC4, SUMO1, PHC3, BLOC1S4, H2AZ1, CBX2, FRG1, COP1, POP5, CHD4, ACIN1, DDB1, CARD11, EDC3, GRB2, BRPF3, YWHAE, SRRM2, SNRPD1, IMP3, DNTTIP2, NR3C1, TRIM33, POLR2F, PSMA4, EXOSC3, NHLH2, NOP58, INO80B, MAGT1, SAP18, ASCC1, BDP1, STK39, PHAX, INCENP, TAF2, TIMM17B, GTF3C4, COBLL1, LENG8, RPS15A, CPSF7, ZBTB33, NUP133, ACTR6, XRN2, HCFC1, KLK3, ACTR8, CDH1, TP53BP1, PLD1, AIFM1, TFAP2A, PPP2R5A, ACAD8, ESR1, DPM2, POLR2B, BLOC1S5, CCNC, LSM11, BLNK, HTATSF1, ORC2, UBAC1, DDX41, MRPL16, ELP3, KIF23, RIGI, FBXW2, SMARCA2, NCBP2, CHD3, NOS3, LSM1, MRPL50, CLP1, RPL6, PSMB2, MED20, KMT2B, MLH1, CENPK, CHMP6, POLR1A, WTAP, GNAI1, EIF2S1, NUDT21, PSMD7, PSMB1, HTRA2, PDRG1, HUS1, POP4, TXLNA, PRKCZ, MTREX, CIB1, TBK1, PDGFRA, THOC1, NEK9, CALR, SRRM1, PRKACB, CRB1, CLTC, FUS, SRSF6, BCL6, RBBP5, CRADD, FOXO3, TRIM27, UBE2V1, EMD, MRPS23, HDLBP, LGALS1, PRKACA, POLR2G, SIKE1, GINS2, NCSTN, CFLAR, SRSF5, ANAPC7, EIF2S3, POLE, RUNX1, RAPGEF1, CHMP5, MAP3K5, PBRM1, TRAF7, FCER2, INTS8, CDC23, BAG5, EPS15, ZW10, AKAP8L, IGF2R, RBBP8, VCL, LIG3, TRAK2, PRKCA, STX12, DHX9, POLR2D, MED19, ANAPC10, RAD1, STRAP, MRPL36, TRA2B, HNRNPM, GSPT2, LRRC7, ITGA6, PSMD13, BCAR1, RNF123, CENPL, MRPS26, SRSF9, FCGR1A, CYFIP1, DSCC1, CDK5, AKAP9, A2M, CHRAC1, WBP11, SMARCB1, LMO7, MED1, RPLP2, VCP, MRPS6, PDCD2, TSC2, MORF4L2, RBBP4, RPL17, MRPS11, SYVN1, MRPL10, LAMB2, GIT1, FGFR2, KDM4A, CECR2, DERL1, PSMD3, TACC2, ATF7IP, CACTIN, EMILIN1, THBS1, MORF4L1, ARID1A, AGO2, ZEB2, VEGFD, PIGU, PSEN2, ZNF516, MYC, MSL2, MPDZ, VAMP7, PEX6, BRCA1, TCL1A, PPM1G, EIF6, GTF3C5, STON2, RPL37, CTSG, PARP1, ORC3, BZW1, MRPL22, MAML1, CDK6, MAP3K14, MRPS28, RAN, ADRB2, ELP4, KAT7, SKP2, SNRNP70, PSME2, NCAPG, TINF2, LEPR, PMS2, SEPTIN8, XAB2, SEPTIN9, TRIM28, HIPK2, JAM2, CBX8, HNRNPA3, CCNK, ZNHIT1, DCLRE1C, ATP5F1C, SRSF1, YWHAQ, MRPS34, CDC73, GNA14, TGFBI, JUND, RPAP1, NCOR1, SMARCC2, SF3B4, APP, MYO1E, ERH, VTI1A, F7, BAZ1B, PNKP, PSMD5, MRPL53, AP3B2, PLCG1, MED26, GTF3C1, RINT1, UPF1, LAMA3, DYNC1H1, POLE2, PCNT, MLLT1, PSMC5, CHMP4C, TSEN2, CDK8, MCC, APBB1IP, GTF3C3, RPN2, ATP5MF, IPO4, POLR1D, APC, SERPINA3, PI4KA, SF3A1, PTPN2, LIN52, RPL34, MRPS25, MED8, MSH4, MPP3, XIAP, LSM7, SGCE, VAV1, KAT2B, APPL1, RPS18, TSHZ3, AEBP2, CARM1, EPC1, MRPL18, VPS18, ITGAM, NDUFS3, CDK4, UIMC1, PSMC6, PLCG2, MMP9, RACGAP1, NEDD9, TAF6, MRPL37, HPS5, ATP5F1D, ATP5F1A, COG4, RALBP1, DAP3, PPP2R1B, THOC7, CPSF6, RFC1, MED18, HSF2, LIN54, TERF1, ATP5PO, TAB3, RPP30, PSMC2, SNX6, MRE11, DNM1L, LCP2, EEF2, CTNNB1, ITGA3, POLR2C, SAP130, GLMN, PARK7, FN1, SUPT16H, CS, NOP56, MPHOSPH10, NEIL2, SRSF7, RPP38, SMU1, TAF3, ITK, SYF2, UFD1, NXF1, SMC4, RBM17, L3MBTL2, YWHAH, MRPS18B, PSMB7, LIG4, MPP7, AP3M2, AHR, WRN, MAPK10, CHERP, NUCLEOLIN, RPL18, ELANE, GSK3B, DCP1A, LAMC1, UBA2, CPLX2, AKAP5, TIMM17A, KLF10, PROSER1, RPS14, ICAM4, GNB4, ITCH, SNAP23, F3, SUPT6H, SFPQ, SMARCD3, TAF4, CDC5L, HRAS, PYM1, RPLP1, MRPL27, FBXW8, RPS17, FURIN, PSMA1, PPP2CA, MAP3K7, DHX15, MCM6, GNB2, NOS1, PFDN6, LAT, NDUFA1, NEIL1, RBMX, CTBP2, COG5, SETDB1, SYNCRIP, AXIN1, NUF2, MECP2, FLOT2, FBXW7, RPL11, H1-10, ITGB4, DDX20, PPP2R2A, BANF2, EIF3K, SEC16A, BACE1, STX2, COG6, IQGAP2, ASB12, CCN2, ATRX, ATP5ME, SVIL, CCN1, CITED4, TBP, NDC80, DCP2, SMN1, RASAL2, ORC5, EIF3M, MYL6, LIN7C, NFE2L2, EXOSC7, MED16, NFKBIB, STAG2, HIF1A, PARD6G, LRP1, STAT2, MTA1, ACTR3, ITGA2B, SF3B1, TRIM25, RPS19, TAF5L, RCOR1, NR3C2, NDUFB6, NAPB, EIF3C, SNRPE, ACTR5, TGFB3, ETS2, FBXL3, NPM1, CASP10, DYSF, PIAS3, ARHGEF25, ASCC3, MAPKAP1, HESX1, NOLC1, ARHGAP17, PPARGC1A, COG2, PSEN1, KIN, EHMT1, RPL36A, FHL2, CDKN1A, DOCK1, INTS5, YWHAZ, MLST8, ERCC3, PPP1CB, CTCF, ESS2, SRXN1, ACTG2, RBM15, ZMYM2, KHDRBS1, CAV3, TNC, YAF2, POU2F1, HSPD1, DHX30, SOCS3, H1-1, ORC1, UBQLN1, AP1M1, NCAPH, ZMAT5, CPLX1, CD151, NFYB, SNCA, PTPRB, ANKRD11, ACTR2, DDX17, RPP25, CNKSR1, EPAS1, PRPF4, GP1BA, BTRC, XRCC1, ZFP91, BRCA2, RAD9A, PTBP1, CD28, PTK2, CD9, TDP1, PAGR1, PSMA7, CDK2, BCL2, PPP1R12A, LMO4, PHC2, MRPL46, COPS2, MOCS2, SVIP, VPS25, PPIA, XRCC6, GAPDH, SRI, AMOT, CRMP1, STX11, DDX5, POLR2K, AP2A1, AQR, ITGA1, NDUFA9, INPP5K, BARD1, CSTF3, IRS1, IKBKE, SEMA4A, PSMA6, TFIP11, CEBPE, GEMIN4, KSR1, RBPJ, RNF2, STX1A, ASF1B, SEMA6D, DDX23, ZNF281, MKLN1, GNAQ, RANBP9, EBNA1BP2, SUPT5H, MACROH2A1, SMARCD2, TIMP1, SKP1, DHX16, ATG16L1, CCND3, ARID4A, PSMG1, PPP6R1, MED10, HNRNPL, NRP1, TOP2A, SLC7A8, IQGAP1, RIN1, ACTN4, ILF3, RPP21, RASA1, SRP14, SPTLC2, LGALS3, RBM39, RAB9A, KDR, EZR, POLR1B, GTF2E2, NUP37, DNAJC8, PSMC4, MED27, GID8, PEX1, KARS1, HGS, NEU1, SH3KBP1, VANGL2, CDC37, EXOSC8, MRPS24, DHX38, PXN, COMMD1, SKIC2, GEMIN8, MED4, EIF4G1, LLGL2, SMARCA5, MCM7, DROSHA, EIF3G, ABI1, PIN1, MED14, CHMP1A, MEMO1, RPS25, FBXW11, ACTL6B, HAT1, BCL2L1, EXO1, TRAK1, BRK1, BANF1, INO80E, CAND1, SNRPB2, SMAD2, SMARCA4, THOC2, BAZ2A, SPP1, SNAPIN, MED17, XRCC4, VBP1, AIMP2, PPP1R13B, MKNK1, CAV1, STAT3, MALT1, KDM1A, LAMTOR3, PSMD4, SKIC8, PCF11, ZCCHC8, COPS3, PSMB6, BAK1, SMARCC1, HEXIM1, POLR2I, GNPAT, GPS1, SKIC3, PDE4D, NECAB3, PPP6C, CD81, APEX1, RBX1, CPLX3, CHUK, RAD51, NMI, SH3GL3, KMT2C, BRAF, TOP2B, TUSC3, STAT6, ITPR1, BCAS2, POLA1, SCMH1, RNPS1, TAF10, EXOSC1, ADAR, GALNS, ITGB6, ARPC3, RPS21, DDX3X, SFN, TSEN34, CDCA8, CNN3, PPP6R2, SRCAP, MTA2, CACYBP, KPNA2, LNX1, RANBP1, EXOSC4, ITPR3, ARPC2, TSEN15, RPL35, PSMA5, ATR, IGFALS, NFYA, F11R, GEMIN2, MRPL12, LAS1L, CHAF1B, CORO2A, FNTB, SF3A3, APAF1, PSME3, SF3A2, INTS9, TRIP4, SF3B5, PEX26, LAMTOR2, LSM5, PSMC3, RMI1, API5, COG3, YEATS4, ACTG1, INO80, WDR11, CBFB, RPL24, ISY1, RPS3, CENPI, PNN, MRPS33, MBD2, MRPL49, SNRNP35, SNRPD2, VAMP4, FANCF, MRPL30, ZMYM3, CDC6, GTF2H5, SSRP1, E2F4, CDK1, MED9, LRPPRC, RFC3, EIF3J, MRPL28, THRA, GATAD2B, AGPS, GADD45G, PCGF1, STK38, SUCLG2, LACTB, MRPS17, SMARCD1, GINS3, RAD21, AIMP1, TIMM50, CUL7, ING3, PDCD7, MRFAP1, RAF1, TNKS, MAP2K5, BUD13, PCSK4, PAXBP1, MRPS30, DNMT3B, TLE4, ZNF207, RPL29, P4HB, SNAP25, RFC4, ADAM15, TANK, HNRNPDL, VCAM1, CITED2, LMNA, STX6, SRC, ERCC8, MXD1, URI1, CUL2, RUVBL2, MED23, AP2A2, TAF1B, AMOTL1, KIF11, ELP1, INSR, XRCC5, RPS26, MED11, GTF2F1, MATR3, HPS3, APBB1, PRIM2, G3BP1, ECSIT, VPS36, SERTAD1, CAPZA2, VAMP8, THOC5, TFDP1, ADAM23, NCAPG2, BABAM2, MRPS10, MCRS1, SMAD4, IKBKG, PTCD3, PIK3R4, TAF7, ATRIP, P4HA3, ATF7IP2, PIK3C2B, EIF3B, LSM3, SHC1, MCM8, DNTT, INTS1, PSMC1, ACTA2, PRKCI, KANSL1, PPP3CA, CTNNAL1, MBD3, EIF2S2, E2F1, EFTUD2, RO60, ITGA10, TAB1, NCOA3, RPS13, CUL1, AP3D1, MED22, YBX1, PFDN2, MSH6, FANCE, TUBGCP2, BRD1, FBXO31, CLPP, PIGT, LIN9, FANCL, POP1, OGT, VIRMA, MRPL15, RARA, INO80C, TUBA1B, STAG1, GNA11, TUBA1A, CPLX4, VPS26B, APH1B, BACH1, KMT2A, RAD17, ARHGAP10, PUF60, EXOSC2, RICTOR, MCM4, PPP6R3, NCKAP1, HUWE1, NFKBIA, NAA15, EVI5, RPS8, TFPI, PIK3R1, FIS1, RHOA, POLR2A, RBM8A, FANCD2, ELOC, CDH5, MTA3, TOR1B, CHMP2A, PIK3C3, SNRPA, PTGES3, DDOST, AP3S1, COL4A3, PFDN4, P4HA1, SRSF11, ARID4B, TAF11, PMS1, MAPK3, FYB1, KIF5B, USP33, PPWD1, IARS1, CD2BP2, RPL39, ANAPC2, SMAD3, RPL27, EXOSC9, PPP1CA, UTRN, POP7, RPL5, SETD1A, PLXNA3, CITED1, NRAS, FANCB, MED30, PHF21B, ANAPC1, CFL1, IMP4, SCAMP2, PCGF6, GPATCH1, TSC1, SNRPN, FANCA, FOXO4, SNX1, CTSA, VTN, VPS35, COG8, PRIM1, SELENOS, MRPL45, RPL31, MED12, WSB1, CCNF, PSME1, NDUFA6, PLIN3, RXRB, ITGB1, BCCIP, RUVBL1, ANKRD28, SART1, CWC15, GTF3C2, TACC3, TERF2, ABRAXAS1, ACD, PPP4R2, DOCK2, ING2, SYMPK, POLE4, PRPF18, MED24, MRPS12, SUPT3H, PSMD14, BRCC3, LSM6, MED21, CHMP2B, UBE3A, MRPS27, TAF6L, ATM, BLM, SUB1, PPP2CB, TIMM44, CBL, DLL1, ITGB3, NCOR2, ATP5F1E, TOMM40, MRPL9, TACC1, JUN, POLD3, ITGB2, INTS4, PWP1, VPS37C, WDR5, PHF5A, POLH, CCNA2, IRF9, SEL1L, SERPIND1, TRAF6, CD2AP, SAE1, BRD4, EEF1E1, NASP, ITGA11, PSENEN, SF1, MYH9, TAF1, RPTOR, HDGF, ANAPC5, HMG20A, DDX39A, MRPL21, RABEP1, TCF3, WNK1, DAD1, POLR2H, RBL1, STX3, HSPA5, MRPL39, SIAH1, INTS10, LSM10, FANCG, PSMD10, STX4, PSMB3, DDX6, SMAD1, RELB, ASF1A, POLR2E, GTF2A1, SCYL2, SUPT7L, MGAM, PGAM5, POLR1E, RPL38, GTF2F2, NUP107, CPSF4, EIF4E, HDAC1, DRAP1, SIN3A, EXOSC10, LAMA4, VPS28, FOXG1, RBM25, CDC27, PDXK, TIMM9, ARPC4, KAT2A, NHEJ1, SUPT4H1, CREBBP, LAMB1, NFKB1, SF3B3, ATP5PD, COL1A1, MAP2K1, TLN1, GNB3, SNRPA1, CCNB1, ORC6, MYCBP, BMP2, RSL24D1, EPRS1, ITGAV, KAT6B, CCND1, CLDN1, H3C15, SLC25A5, SPTAN1, TIMM23
Column: mmc4.xlsx-Copy-variation-px
Caption: interactions, 64 were found to be significantly associated (false-discovery rate FDR <5%) (Figure 4A; **Table S3**)  Table S3. Protein Complex Regulatory Associations Estimated between the Putative Regulatory Protein, Px, and the Regulated Protein, Py, Using the Copy-Number Variation and Transcriptomics Measurements of Px, Related to Figure 3

Genes (1600): ELP2, NEU1, PSMA3, CYCS, PSMA5, POP7, YBX1, TIMM44, RPS28, U2AF2, POLR2A, TACC3, PSMG4, DHX30, HEXIM1, MCM3, CCN2, TJP1, PBRM1, DAD1, MOV10, CTBP1, AP1B1, MED19, COIL, PSMB4, SAP130, SP1, IRF3, COBLL1, VBP1, PI4KA, ANAPC2, RPLP1, KEAP1, CDKN2A, YWHAB, MRPS25, SMC1A, MEMO1, RPL19, TUBA1C, ITGB1, NASP, SPC25, CAV1, MRPL47, CASP2, HMGB2, KPNA3, PRP4K, KIF11, DDX1, SKIC8, TOPBP1, PARVB, HMGB1, MRPL28, SNW1, MRPL33, UBQLN1, MED9, PABPC1, CASC3, H1-3, VPS37C, CUL4A, CTR9, TIMM9, FCGR1A, TAF7, STX12, TOMM40, TERF2IP, SSB, ARPC4, MRPS35, ARPC1B, DIS3, CDC23, DNMT1, IPO4, PPME1, SFN, MRPL53, MATR3, CHUK, MED12, SNX2, RFC4, TSC2, NDUFS7, DHX15, ASAP1, PSMG3, RPS29, SNRPD1, CAND1, EDC3, SMARCD3, HDAC1, ABRAXAS1, SNRNP40, RPP25, MSH2, GPATCH1, ELP3, UBAC1, HUWE1, MRPL46, VAMP3, PPIL1, CNKSR1, AKAP12, SCAMP1, SMU1, MAPK1, LAMC1, ITGA1, HDAC2, PLEKHM2, FHL2, RPL13A, RPP30, GSPT1, LAMA4, DMAP1, PRPF4, MRE11, API5, CDK4, MRPS21, RPLP2, MCM4, FIP1L1, NFYC, POLR1A, RAB5A, CDK1, XRCC4, COPS4, RAB9A, INPP5K, CD53, SERPINA1, NRP2, BUD31, EEF2, PRIM1, TEX10, PSMD10, IQGAP1, PIN1, POLD2, RBMX, CDK7, SMC4, ARPC2, ORC4, SNAPIN, SMAD2, SF3B2, AP1M2, FOXO3, CFL1, DTNBP1, VPS28, RPL28, SNX1, PSMB2, YY1, TUBA1A, THBS2, BUD13, MEAF6, XRN2, VASP, LLGL1, STT3A, VPS25, FRG1, RPS10, EIF2S1, VCAM1, GTF3C5, GATAD2A, PPP1CC, PSMB6, ESS2, STX16, ACTN4, POLR2L, STAT3, EIF4E, CD151, CSTF1, GNB2, BCOR, CWC27, VCP, ATP5F1C, COPS6, MRPL16, NFYA, MRPL51, RFC3, GCA, TGM2, ASCC3, EIF3D, BSG, U2SURP, UPF3B, EGLN1, AKT1, IMP4, TRA2B, IGFBP3, POLA2, SLC25A5, PPP2CB, SNX4, PHAX, LAMA5, RNF20, ACTB, MAX, GTF3C2, NHERF1, ARHGEF1, LMNA, RICTOR, PML, STT3B, RPS14, RIGI, PEX1, MPRIP, CDYL, HIP1R, LSM3, WIPF1, CHD3, ITGB5, MECP2, ZNF217, SRP14, PPP2CA, COG1, GEMIN8, CORO2A, RPA2, MRPL50, RUVBL1, NR3C1, MORF4L1, RINT1, MRPL15, MED10, VPS26A, SUCLG1, RANBP1, MCM7, GTF3C3, XAB2, SRRM2, UBE2V2, ANAPC1, RPS13, EGFR, MRPL9, PPP6C, CPSF2, PLCG1, DICER1, ZW10, INTS3, NUF2, CTCF, DDB1, HNRNPA2B1, MED21, PPP4R2, MOCS2, DPY30, MRPL49, CBFB, PIK3CA, NAA15, ARRB2, NFRKB, RSL1D1, GNB1, SCYL2, PSMA2, CCNB1, SMAD3, PNN, CDC37, SAP18, TBK1, MLH1, ETF1, IKBKG, GLMN, NCKAP1, POLR2C, STX4, SPP1, MRPL10, MRPL21, RALBP1, CHRAC1, JUP, EIF3L, UFD1, SENP3, U2AF1, ST13, PTBP1, PSEN1, BAZ1B, ITGAV, MRPL19, PTK2B, POLR2E, PHF5A, UTRN, ITGA3, MRPS27, GUCY1A1, AP2A1, RPL14, RNF2, PSMA7, FYB1, RPA3, SPTLC1, MAP2K1, MNAT1, PDCL, SYNCRIP, AGPS, CD63, MRPS9, MSH6, RALY, EED, VPS35, MED14, SMARCD2, GIT1, FUS, AP1G2, BRCC3, EIF3J, HDAC7, MAP3K7, HMG20A, PTK2, CPSF7, FADD, RSF1, SRA1, GUCY1B1, MED24, MRPL17, MED20, ACTR3, VPS26B, FIS1, KDM1A, PTPN2, SMG1, NUP43, RPL7, ITGB3, OXSR1, TRIM27, EIF3F, RABEP1, SMARCA1, SKIC2, GSN, PSMD8, NOP58, TDP1, NUMB, SMAD1, PSME2, PIK3R4, PIK3R1, EXOSC6, HDGF, CD2BP2, THRAP3, SNRNP200, GTF2E1, TOR1A, EFTUD2, MTA2, LAMB1, IGFALS, RPL35, CBX3, MRPS11, CTSG, MRPS18A, MBD3, GNAQ, CSTF2, MARK2, AHR, LIG3, EXOSC5, RPS11, ADAM15, ASCC2, VPS39, RPS27A, ARHGAP17, UPF1, AP1S2, VAV1, HNRNPR, SPTAN1, LIG1, CKB, NPM1, TOP2A, LAMA3, RBM22, PPWD1, NHEJ1, GLB1, GTF2H1, SRRM1, ELMO1, PIGK, EIF2S3, RCOR3, EIF3H, FHL1, PRPF6, TRIM33, STON2, PSMD6, NOLC1, PARD3, SUCLA2, PACS1, TSEN34, CAPRIN1, POLR2H, CKS1B, CDKN1B, PSMD2, CAPZA2, PNKP, ARHGEF6, BRD1, IMP3, EXOSC2, RAN, PRIM2, CCNY, EPRS1, RPL34, POLA1, MCM2, DAG1, MRPS24, PHC3, COMMD1, TIMM23, LYAR, ACTL6A, NBN, PRKACA, SYF2, PIGS, MED18, TRIR, ACTN1, DDX41, IK, SCAMP2, ERAP2, RBM28, BAG5, AP3S1, RPL18A, FBL, RFC5, CDH1, MRPL34, CTBP2, EIF2S2, DHX38, SGCE, YWHAG, SNX6, PRDX1, RPL11, APAF1, BCAS2, INTS9, MED29, HPS6, NUP85, RPL37, RPS25, RPS26, CCNK, NCAPH, DDX39A, EIF3M, SVIL, STAG2, TRADD, LIN7C, SCAMP3, EXOSC10, IGF2R, LLGL2, PRKRIP1, GTF2F2, POP4, PRKAR2A, FNTA, CUL3, EBNA1BP2, C1QBP, SMNDC1, MRPL44, LUC7L3, YWHAH, MRPL48, EP300, PATJ, NUP37, AKAP8L, RPS16, DPF2, ZCRB1, ITGA2, ERCC3, CDC27, ELP4, PPP3CA, SRSF7, SF3A1, PSMC5, RANBP9, RXRB, RHOT2, NOTCH2, PMS2, BANF1, RABEP2, TIMP1, NCAPG, NCAPD2, ANXA6, NFYB, KPNA2, RPL15, PSMC3, SUDS3, MRPS14, CDK5, RPSA, MRPS16, DEPTOR, SET, RPL12, SKP1, FLOT2, XRN1, KRAS, THOC5, NEK9, AP2A2, PIK3C3, EPN1, RPL4, RHOA, POLR2G, MED16, CHMP4C, PFDN6, NCBP2, RPL31, HNRNPM, TUBB1, SNRPF, PRPF40A, DDX46, RAPGEF1, PSMC4, RMND5A, NUP93, POLD3, SMARCC1, CHMP2B, MRPS15, MPHOSPH10, TNC, TAF10, PPP6R3, APPL1, CNN3, CDK6, CUL1, CTNNBL1, CHMP4B, BCL2L1, RPL22, PSMC1, COP1, TSC1, LRPPRC, GTF2H4, UBQLN2, SAP30, MED30, BABAM2, PRKCA, THOC6, ARNT, DERL1, SNRNP27, STAT1, PSME1, WDR83, PGAM5, COL1A1, DDX20, NUMA1, MED23, PPP2R5A, RUVBL2, ACTR5, NFATC2, MRPL23, EDC4, MCRS1, TRAF2, CD2AP, CIRBP, CD9, CBX5, TBP, GAPDH, TAF1, EIF3E, EXOSC9, BRMS1L, MRPL38, DHX9, NCOR1, LMO7, PSMA6, MMP9, MGA, UPF2, NDUFS3, RAB11FIP1, SRRT, BPTF, SKIC3, WAS, KGD4, SF3A2, LRP1, RNPS1, POU2F1, RING1, COPS7A, SPAG9, PARK7, AHNAK, EIF3I, DDX21, TOR1B, CBX8, TUBGCP3, NONO, TADA3, ELP1, SND1, RPL27A, XRCC5, PPIL3, DAXX, PAF1, DNAJC8, PSMD14, NCBP1, EWSR1, DEK, RNF40, TUBG1, ERCC2, TAF15, PCNA, ATG16L1, KIF5B, AP3B1, TIMM10, BRD4, EIF3G, VTI1A, ERH, RUNX1, IKBKB, INTS6, WDR77, CKAP5, EIF3A, RPL36, RELA, VPS11, HDAC3, NDUFA9, RPP14, THOC7, SEH1L, GEMIN2, CHMP3, MMP2, SPC24, RREB1, APP, ITGB4, SHC1, PRPF19, STAM2, CRNKL1, REL, NCAPD3, ITGA6, CUL5, RO60, HNRNPC, MRPS5, RFC2, SYK, SIRT1, RPS4X, MAP3K4, CUL2, CARM1, ATP5MG, TLE3, THOC2, UBE2I, VTI1B, CUL7, PLXNA1, RBPJ, SMAD4, MED4, TACC1, ITGA5, SMARCA2, DDX5, EMD, SUPT4H1, VAMP2, COL6A3, XRCC6, NCOA2, TUBB, SPTLC2, PRKCI, RBM39, VCL, COPS8, DDX3X, EIF3K, EIF4G1, MRPS30, ADAM9, AKAP1, EIF3B, MRPS33, CHEK2, CTSA, MRPL40, SMARCA4, DYNC1H1, HSPA4, SRSF5, TUBGCP2, PFN1, PRKDC, MKNK1, CAPZA1, RBL2, STAG1, RAF1, PEX6, ACTR8, AURKB, CRMP1, FKBP8, ARPC3, MYCBP, AIFM1, GEMIN4, ITPR1, RPS3, TSG101, CCAR1, SUMO1, ANKRD28, HSP90AA1, ARID4A, RPN2, ORC3, RPTOR, RPN1, POLR1G, MED22, RFC1, POLR2B, PFDN2, AQR, DAP3, NUP98, SNRPB2, PRMT5, SNUPN, SYVN1, PPP1CB, GRB2, LENG8, IFI35, ATP5F1D, MAP2K4, INTS8, RPL5, JAK1, ELOB, EP400, RASA1, LCP2, MRPL55, PFDN4, YWHAQ, DDX23, MED25, MED1, ZFP91, KDM4A, SPEN, COPB2, PSMG1, EIF6, EXOSC7, CCNH, HNRNPU, VTN, RBBP4, DYSF, TOP3A, PSMB5, NMI, NUDT21, JUND, COPS5, STK39, GPS1, CABIN1, RPL10A, SNAP29, PSMD1, SUPT16H, THOC1, CTNNAL1, MRPL37, RAD1, CREBBP, POLB, KARS1, STK38, TAF4, COG6, MLST8, STAT6, HNRNPA1, COG8, SNCA, MICAL1, HIRA, THBS1, CENPB, GALNS, FARP2, NFKBIE, EHMT2, HPS3, BRD8, ELOC, ITGB2, ARID1A, GTF2H3, PARD6B, LEMD3, ENTPD1, SOS1, PFDN1, RPL9, RPS2, RPL35A, BZW1, RPL38, COG3, TRIM28, SMC3, ASF1A, PDIA3, PRKACB, LMNB1, RPS27, NFKB2, BCCIP, GNA11, MTREX, KIF23, CYFIP1, COL18A1, ADAR, AP3M1, CLPP, PSMB7, ZNF207, MFAP1, ERCC1, CTNNA1, SUZ12, ITGB8, PIGT, TRAF6, POLR2D, TBL3, RPS15, GSK3B, VAMP7, LEO1, APBB1IP, HSPA5, HDAC6, HUS1, MED8, TBL1XR1, CDC40, TCERG1, NFKBIB, MTA1, SF3B5, WDR48, RPS12, MBD2, CASK, RPS5, SUB1, ATF7IP, TOP1, CHERP, OPA1, INTS12, BLOC1S2, NDC80, MDC1, RPS18, GPS2, RPLP0, SCYL1, MPDZ, MLLT1, URI1, RAD50, DDOST, PDXK, GEMIN5, RPS7, MRPL2, MRPL27, SRXN1, ILF2, POLR1B, COG2, KTN1, CDC16, E2F4, MRPL18, AP3M2, NUCLEOLIN, MSH3, GTF2A2, PSMD12, BAZ2A, RPL26, MRFAP1, RPL39, MRPL22, AIMP1, NCOR2, DRAP1, TERF2, ANAPC4, NUP133, PIGU, PWP1, NRAS, MRPS10, CLTC, CACYBP, MRPL3, OS9, BIRC2, F10, LYN, RPL32, PAWR, SF3B3, PPP6R2, TIMM50, VAMP8, YWHAZ, PLCB3, DNM1L, STX6, SRSF3, ACTG2, ACTA2, RPL17, DGCR8, SEL1L, HNRNPH1, LGALS1, SLU7, MED15, MRPS12, WBP11, VPS72, TAB1, MEN1, MRPS34, AIMP2, STX7, SRSF1, CDK9, MAPKAP1, SLC7A5, KHDRBS1, NAP1L1, MED6, CIB1, TOMM20, MPP7, DCP1A, CASP10, ITGAM, SMARCB1, PCNT, PSMD5, SRC, CHMP4A, TWSG1, PRKAR2B, ATP5PO, PPP2R1B, TFRC, MCM5, EXOSC1, RCOR1, XRCC1, PPP1CA, RPL8, WDR5, MRPS18C, MRPL43, FKBP5, CDC42, DHX35, AP3D1, PTGES3, PSMD7, PPIL2, NFKB1, AKAP9, GTF2A1, ITGA7, POLR1D, STAT2, SCAF8, TARBP2, MRPS2, RAC1, BRAF, MRPL4, INTS10, SNRPA, MORF4L2, CHMP2A, COPS7B, DPM3, HNRNPF, GEMIN6, ZCCHC8, ASF1B, IRF9, TFIP11, GNL3, CSNK2B, SEPTIN8, SRSF9, MAEA, EMILIN1, UBA2, PFDN5, PSMD13, GLG1, ZMYM3, CAPZB, ZRANB2, PPP2R1A, TRRAP, RPA1, ATM, RASAL2, BLOC1S1, PLAUR, HSF1, TCF12, GSPT2, ARHGEF7, DHX8, EIF4A3, NRP1, SUPT6H, GTF2F1, RPL6, LSM5, G3BP1, ANAPC5, EEF1A1, LIN9, CHD4, RPL7A, ITPR3, PRPF8, ARID4B, MRPL45, MRPS28, SETD1A, RAD9A, CPSF1, CAP1, CS, UBE2N, RACGAP1, SRCAP, MRPL41, HDLBP, KDM6A, CALR, RNF123, HTRA2, CHTF18, SF1, MYL6, TARDBP, CSTF3, PIK3C2A, INTS5, COG7, PPP1R13B, CTDP1, TP53, IGF2BP3, PLIN3, ARID2, RPL29, MALT1, SEPTIN11, GTF2I, LARS1, RPS3A, BRK1, WASF2, GNPAT, LGALS3, ACIN1, SLC3A2, TRIM25, BRPF1, GNB4, MYL12A, RBM15, PPIA, EEA1, SIN3A, ATP5PF, INTS4, KAT7, PRKAA1, PAXIP1, SF3B4, PSMC6, RELB, A2M, COG4, LIG4, CHMP5, POLD1, MRPS18B, P4HA1, ATP5PD, ATP5ME, RPP38, MPHOSPH8, ZC3H13, DPM1, LAMB2, SUPT5H, RPL36A, MACROH2A1, EEF1E1, TCOF1, WDR82, INTS11, SH3KBP1, TACC2, DARS1, MRPS23, EZH2, TGFB1, SERPINA5, SNRPE, MYBBP1A, ORC5, CLP1, LSM1, XPO5, MYO1E, BAZ1A, DDX6, EXOSC3, EZR, P4HB, ACAD8, POLR2I, PSMA1, TUBA4A, MRPL1, PCF11, CSNK2A2, PPIE, PLCB1, RPS19, SMC2, RBBP5, TGFBI, CDC73, UBE2D3, ITGA11, CSNK2A1, KAT5, BCL10, HNRNPUL1, ITGA2B, APEX1, PRPF3, MAPK3, PALS1, POLE4, ZNF281, AP1G1, YEATS4, PSMB1, PDRG1, CD47, RPL18, RPL30, CLPX, CDC5L, ATP5PB, PELP1, WDR11, AP1S1, WNK1, KAT8, CTTN, CPSF3, UIMC1, VPS16, FEN1, GATAD2B, INTS7, BRIX1, MAP2K2, ARMC8, SYMPK, SMARCA5, LSM7, MRPL11, MCL1, SETDB1, RPL10, RBM25, UBE2E1, PPP6R1, AKT2, TAF6, RPS6, BLOC1S3, MAD2L1, RARS1, FXR1, ANAPC7, SMARCD1, SNF8, RPS15A, PLXND1, TP53BP1, CTNNB1, MRPS6, ALYREF, ACTG1, NCOA6, MRPL30, LSM6, PARP1, ATP5F1A, MACROH2A2, SEPTIN7, SERPINA3, PTCD3, RPL23, ATP5F1B, DDX42, ASCC1, MRPL54, CASP8, USP9X, F11R, PPIH, PARN, INSR, MRPL20, PRPF31, HSP90AB1, LSM2, SNRPD2, ILF3, DOCK2, PPP2R2A, MCM6, MED27, RBX1, LDB1, TLN1, PRUNE1, PHC2, TXLNA, TAF5, HNRNPK, FAS, CDK2, THOC3, MTIF2, SNAP23, SNRPG, CPSF6, SEC13, AP1M1, YWHAE, H1-10, PSMD4, MTA3, ILK, MED17, SIN3B, RPP40, MRPL14, KIF4A, USP39, INTS1, SSRP1, HDAC4, XIAP, PLCG2, RPL24, SMARCE1, ATRX, DDB2, SNRPD3, MRPS26, MRPS17, ASH2L, SRSF4, LSM4, CLNS1A, HSPA8, BCAR1, EHMT1, BACH1, ELANE, PSMG2, ABI1, TRAP1, SRSF2, MRPL24, MBD1, RPS21, BUB3, HAT1, LAS1L, RAP1A, SNRPA1, PRPF18, TLE1, PSMA4, FAU, CHMP6, SFPQ, PDE4D, GTF3C1, RPL23A, HCFC1, IARS1, PPP1R12A, PLRG1, HSPD1, RB1, KIN, PRMT1, TXNL4A, UBE3A, CBL, ATP5F1E, CUL4B, ARID1B, VIRMA, XPO1, POLR1E, ERCC4, ACTR2, YES1, PSMC2, TIMM17B, PUF60, NDUFA6, OGT, LAMTOR2, EPS15, NCSTN, H2AX, RAD21, POP1, SEPTIN9, RPL37A, CDK12, TAF2, SRSF6, RPL3, SRPK1, MMP14, CAMLG, MRPS7, SNRPC, SCRIB, MRPS22, PTPN11, IQGAP2, FN1, RPS9, SART1, VDAC1, RBM8A, GTF3C4, RPS24, RRM2, NUP107, PAPOLA, MAGT1, ERAP1, SEC61B, PPP4C, SEC16A, DLG1, SERPIND1, SNRNP70, STUB1, XPA, VANGL2, MRPL39, NDUFAF1, COPS2, HNRNPA3, PXN, UBE2L3, ORC2, ERBB2, HTATSF1, TANK, PSMD11, IKBKE, SUCLG2, NCAPG2, NOP56, CHMP1A, PSME3, STX3, TAF6L, NUP160, SF3B1, RPS20, PDCD4, FHL3, NDUFB6, CPSF4, COG5, ZMYM2, RPS8, SRSF11, ATR, SMARCC2, STRAP, HNRNPL, CRK, DHX16, LAMTOR3, ZC3HC1, EIF4G2, CWC15, RYBP, TOE1, CWC22, VPS18, CHD8, TRIP4, DNTTIP2, LACTB, MYH9, RPS23, ARPC5, MTOR, PSMD3, ITGA4, ECSIT, WTAP, PPP1R10, RBBP7, SRI, VPS29, MKLN1, GTF2E2, CREB1, MAP3K5, MED11, RBM17, RPAP1, MRPL13, ITGB6, CHMP1B, INTS2, ITCH, PPM1G, HGS, MRPS31, GINS4, TUFM, TOP2B, SAE1, EXOSC8, MED28, DOCK1, EXOSC4, COPS3, PSMD9, MRPL32, NXF1, EFNB1, GNAI1, VPS36, POLE3, RPL27, SF3A3, CCNT1, RPL13, CD81, PSMB3, GPAA1, GTF2B, DDX17
Column: mmc4.xlsx-Copy-variation-py

Paper: PMC5660600 (part 1 of 2)
